Paper: PMC4872085
Gene lists read by software from the paper's tables and supplementary files (Rummagene). Names were converted to human gene symbols, whatever the organism studied; row order is not kept.

Column: supp_gkw075_nar-03359-met-n-2015-File011.xlsx-Table_S3-gene
Caption: SUPPLEMENTARY DATA
Genes (26): MED12L, EML5, RIMS1, VCAN, ADCY1, BEND6, ETFA, RNF10, SAFB2, MORC3, HIPK3, ERC1, MAN1A2, R3HDM1, KCNN2, UNC79, CRKL, STXBP5L, CORO1C, SLC8A1, MCTP1, TTC3, ZNF148, SMARCA5, CEP192, FKBP8

Column: supp_gkw075_nar-03359-met-n-2015-File011.xlsx-Table_S5-gene; supp_gkw075_nar-03359-met-n-2015-File011.xlsx-Table_S6-Unnamed_1
Caption: SUPPLEMENTARY DATA
Genes (451): FUT8, BEND6, UBE3A, SFMBT2, LIFR, CDYL, C6orf136, ANK3, ADCY1, ANKRD12, NFASC, CADPS2, CSMD2, SHOC2, TDRD3, PSMD5, PCMTD1, SENP6, SMO, DOCK4, HMGCLL1, CEP112, SEZ6L2, SOS2, MED23, MAN2A1, CLIP2, ABLIM1, AFF2, CARNMT1, MAGI2, RAB3IP, CUX1, LPAR1, GPBP1, LMTK2, SDF4, KHDRBS3, ATXN7, PLEKHM3, ZDHHC21, GPR137C, ARHGEF12, GRHPR, CSNK1G3, PCCA, LRP6, AKAP12, FAT3, RARS1, TMEM132D, CCSER2, EPHB4, DLG1, MAP7, AFF4, SDCCAG8, KANSL1L, KCNN2, RBM39, ASH1L, CADM1, ZBTB20, FGGY, DGKI, TMCC1, DHDDS, NUP205, FAM120A, CORO1C, EPB41, PSMB1, SYNE1, HERPUD2, MDM2, SLC8A2, FAT1, CLIP1, PPP4R1, MTHFD2L, CEP192, ERBB4, PRDM2, DHRS3, SAMD4A, SEMA3C, SLTM, MTO1, NTRK3, SATB1, FBXW4, TTC28, NCOA3, TLCD4, UNC13C, PSD3, SCAP, SOX6, PAN3, MAPK9, ZNF292, HOMER1, MTCL1, IBTK, LPXN, PJA2, COG6, KMT2C, RBM33, VCAN, MDGA1, HABP4, WDR7, FNDC3B, DNM3, ZNF236, ZFX, FMN1, GRK4, ANK1, CSMD3, REPS2, PPP2R2B, R3HDM1, ZNF608, ETNPPL, PICALM, MSANTD3-TMEFF1, RLF, UIMC1, MORC3, MTCL2, ITCH, EPN2, OGA, FOXK2, NRCAM, HPS5, METTL3, SCAF8, DDX3Y, DOCK1, ATXN1, BAZ2B, FCHO2, DYNC1H1, ANKRD36B, UXS1, COG2, ARAP2, APBB2, CAPZA1, BRD10, FAM228B, FCSK, MAP3K4, ELP3, PIKFYVE, SMAD5, ELF2, RNF144A, CPSF6, TOP1, RHBDD1, SLC12A2, URI1, RELL1, SOBP, CDK13, MGA, HERC1, PPIL4, UBXN7, EPHX2, SMG1, NSD1, OPHN1, MIB1, BMPR2, RPS6KC1, ZFAND6, ADD3, NUP54, ARHGAP32, ATP9B, CLASP1, MKLN1, TTC39C, DCUN1D4, GNAO1, TBCEL, ECPAS, PTPRA, KLHL24, ATXN10, SETD3, ZFYVE16, HECW2, UBR5, GRM1, UBE3D, POLI, CDK8, ATXN2, FTO, REPS1, TIAM1, PAPSS1, ARHGAP26, TUT4, ATRNL1, ADARB1, GPLD1, HIPK3, AMY2B, PLPBP, EHBP1, SSX2IP, REXO4, ATP6V0A1, APLF, CCDC126, FBXO7, AKT3, PSEN1, CNOT2, RAB6A, ZNF362, ZKSCAN1, ATG5, NDST3, BACH1, RPAP2, DNAJC6, RBFOX1, TEX9, MAGI1, NLK, TASOR, EPB41L5, PSMA7, TLL1, CUL5, NTRK2, PCNX2, MINDY3, PHC3, NAB1, ARIH1, LZIC, HTT, DGKH, RCAN3, BRWD3, PER3, ETFA, STK39, TNKS2, SPHKAP, SCLT1, PDE4DIP, TPST1, NRXN2, SLC8A1, GABRB2, NRXN1, PHF21A, ATP5F1C, AAGAB, GLIS3, NSD2, FAM120B, USP25, GRM4, UBA2, CRKL, ADGRL3, SLC30A7, FKBP3, BRWD1, SV2B, TNPO3, COL1A2, PRUNE2, USP24, ILKAP, FKBP8, RICTOR, WWC3, ADGRB3, EGLN1, ADGRV1, ZBTB44, GIGYF2, CTBP1, FOCAD, CEP170, UBQLN1, KCNH1, CSNK1A1, TBCD, GLI1, GMPS, CAMK4, CLASP2, ZBTB46, CCDC66, TNFRSF21, EML5, SUZ12, EXOC6B, MDN1, DYNC2H1, MEIS3, MAN1A2, UBAP2, PDE4B, KLHL3, CAMSAP1, USP45, PHIP, DYM, UNC79, ASPH, FGFR1, ACVR2A, ATP9A, KDM4C, GLS, STXBP5L, FAM13B, MAML2, RAB23, PLOD2, PMS1, SLC25A26, TMTC2, VAPB, PIK3R3, APPL1, XPO1, TARS3, NTNG1, RERE, ASXL1, TMEM165, PKN2, ZNF148, DNAI4, MAP3K5, LPGAT1, MAP3K1, HMG20A, QKI, YY1AP1, EVI5, VAMP3, NALCN, TMEM181, BIRC6, COL1A1, ARHGAP12, ATP8A2, PPA2, CACNA1A, SIRPB1, NUP133, FANCL, CCT3, RHOBTB3, SMC3, SLC25A16, ANKIB1, MMP24, MLIP, KIF1B, SLC4A7, PTP4A2, ANKRD17, KMT2E, SLAIN1, PTK2, RBM23, NFIB, EPB41L2, DMXL2, MCU, CERS6, FARSA, LRCH3, ARFGEF3, ST6GAL2, SETD2, TBC1D1, ERC1, DHX34, MFN2, ZNF800, TBC1D31, KIFAP3, SPECC1L, NFATC3, KLHDC10, SH3GL3, SHPRH, FAM53B, SPECC1, ICA1, KLHL8, KAT6B, MED12L, ANKHD1, GLCCI1, STAU2, RPH3A, TIMMDC1, LDLRAD3, BBS9, CCDC9, BUD23, MCTP1, SLC36A1, SPTAN1, ZNF483, TRIM33, QSER1, CDYL2, GLCE, SPPL3, CHD7, SATB2, AASS, RIMS1, TTLL7, KDM4B, TTC3, GALK2, BRAF, RAPGEF5, ZFPM2, KCNMA1, PTN, CACNA1C, MRPS35, AGAP1, KDM8, SMARCA5, UTP18, VPS35L, NCOR2, PIK3R1
